Paper: PMC11166952
Source: Rummagene, which extracts columns of genes from supplementary tables. Genes are given as human symbols even where the study used another organism, and not in the table's order.

Column: 41467_2024_49211_MOESM6_ESM.xlsx-Figure_1b-Figure_1b; 41467_2024_49211_MOESM6_ESM.xlsx-Extended_Data_Figure_1b-Extended_Data_Figure_1b
Genes (13): CRP IL4 IL27 IL7 IL10 CCL8 CXCL10 IL9 CXCL5 CCL2 CCL13 IL5 IL6

Column: 41467_2024_49211_MOESM6_ESM.xlsx-Figure_3e-Figure_3e
Genes (390): QTMAN SELL LRCH1 TTC5 CITED2 LDLRAD4 RRAS2 MS4A6A LEF1 BCL2 SATB1 C21orf91 SNX9 TBCCD1 PTPRC FAM91A1 TCF12 HEATR5A EVI5 LNX2 AGPAT5 FAM3C PELI1 TET3 KDM3A ANKRD28 RAPGEF6 MAP3K1 TASP1 NFKBIZ ATP2B1 GATA3 TMCO1 NIPBL ARHGEF3 GRB14 STAT4 NSD3 GIMAP1 ZAP70 PPP3CC RGS10 IRF4 FLI1 AGPS TTC39B PRKCH IDH1 CDK17 CHD2 ASXL1 MBNL1 SUMF1 DOCK10 KLF3 SPTBN1 RPL37 KBTBD11 ST8SIA1 DUSP6 REEP3 EXOC6B TMSB4X ATXN7 XPO4 FRS2 CYTIP RCBTB2 ARHGAP25 IRF2 VCPKMT ETS1 BCL11B STK10 GPD2 PLCG1 TRIM5 UBASH3B TBC1D4 SLC23A2 GPR65 PRAG1 GPHN OTULINL DENND5A ANKH TPP2 CRADD CD200R1 KNL1 LTA4H NEK7 IFT57 ZBTB1 RMI2 ZFP91 AKAP13 EXT1 HEXIM1 SMAD3 SGCE CDC42SE2 ASXL2 JAK1 ICA1 WDR45 AGO2 CD28 UST EPS15L1 MDM2 NR4A2 MAN1A1 UBE2H CD200 ZNF429 ST8SIA4 THEMIS MAP3K8 TRA2B TRIB2 ENOX1 ZNF217 S1PR1 SRPK1 DAD1 TLK1 CDK19 THADA ZC3HAV1 PTGER2 MRTFA IKZF2 PARP11 LRIG1 GNG2 NUS1 IFNAR2 IFNGR1 IL6ST SSH2 ADAMTS6 BTBD10 TRAF3IP3 RGS1 CPOX RNF125 POLI SCML4 CELF2 NT5C3A NRIP1 PDE7A ELK3 IFT80 NUDCD3 ZFP36L2 XXYLT1 ARHGAP5 CCR7 CAMK4 BZW2 PTGER4 GIMAP7 ZBTB20 RBL2 KAT6B HBS1L KLF2 RB1 ATP1B3 PRDM1 DIPK1A ANKRD55 TOX TMEM64 ARID5B PDE4B SLAMF1 CD44 RFX3 ARHGEF10 TRIM59 TRIM27 PARK7 SELP NDUFV2 FRMD4B ICOS ST6GAL1 GLCCI1 CD226 STK17B ARHGAP15 RP9 FEM1C UBAC2 IL2RA NUP153 MYNN WDR35 SAMSN1 MGAT5 BANP C3orf38 TP53INP1 ULK4 ETNK1 NSMCE2 SLC30A7 P2RY10 KLF6 SYNE2 CLEC2D AIM2 TBC1D5 RAB3IP LRRC8C VPS37B MACF1 SIK3 UTRN ABLIM1 STK24 URM1 EPB41 GATB WDR37 HMG20A CDKN1B PTK2B USP3 DENND6A ANKRD44 MAP3K5 GRK6 TNFAIP3 INTS9 TG CD96 USF3 MAP4K4 PTBP3 PIAS2 IMPA1 PHTF2 NCK2 TBC1D15 CYTH1 LSM5 FAS PSMD4 GDI2 LATS2 PARP8 MLLT3 TESPA1 PPP1R3F MAN1A2 VGLL4 NINJ2 PSMA1 NSMAF TNRC6B HERPUD2 ZC3H12D ECI2 FERRY3 EEF1E1 CWC27 SCN8A PAG1 ITPR2 ADAM19 NCOA3 RCSD1 MDFIC UTP3 FOXP1 CHURC1 B3GNT2 JMJD1C RAD51C SP100 ETV3 SPG7 ADD3 TMEM222 SH2D1A CD53 EXOC2 USP6NL ZBTB2 PRKCQ APBB1IP SNX14 IFIT3 GIMAP6 SH3KBP1 OPRM1 SAMHD1 SGMS1 MALT1 TRAT1 NSMCE1 INPP4B FYB1 CTLA4 CREM HIF1A ELF1 ACTR3 CD69 HECTD1 TRIB1 CHD7 SLC35B4 BICDL1 BTLA AGGF1 TMEM71 ARL4A TAF8 RASA3 CAST FAM107B LLPH ZBTB25 ANXA1 PTPN22 CNOT2 RHOH ITM2B FYN OBI1 SPEF2 RAP1A FAM76B CNOT6L PIK3CG C2CD5 ZNRF1 OSBPL8 ANKRD11 CC2D2A L3MBTL3 BCL6 SLAMF6 HIVEP2 TGFBR2 RABGAP1L AHR IBTK ZDHHC20 LCP1 TENT5C IL10RB SESN1 GPR183 STAT5B VOPP1 JARID2 RBBP6 VPS54 RAB8B MT-ND4L ESYT2 TOP2B PIP4K2A P4HA1 KDSR SMAP2 RAPGEF2 AQR WIPF1 NDC80 ELMO1 LEPROTL1 PPP2R5C ITGA6 ZFAND6 IL7R TEC SLC35B3 GPRIN3 RBL1 PGAP1 HERC3 ABT1 CBLB

Column: 41467_2024_49211_MOESM6_ESM.xlsx-Figure_3g-Unnamed_2
Genes (10): TNFRSF9 IL2RA VPS54 VPS51 FOXP3 VPS53 IL1R1 IL1R2 VPS52 ENTPD1

Column: 41467_2024_49211_MOESM6_ESM.xlsx-Extended_Data_Figure_1c-Meta-analysis_of_the_astronaut_biochemical_profiles
Genes (13): FGF2 IL6 IL2 VEGFA IL4 CXCL10 IL5 IL17A CCL2 CCL5 CXCL5 TPO IL10
